Source: Rummagene, which extracts columns of genes from supplementary tables. Genes are given as human symbols even where the study used another organism, and not in the table's order.

Genes (13): ATP13A2, ATXN3, FIG4, FMR1, GBA1, LCOR, MPV17, MT-ND4, POLG, PRKN, SLC25A46, SNCA, STUB1
Column: cln-76-2675.nxml--Etiology
Caption: In total, 18 articles dealing with the topic of interest were retrieved (**Table 1**)  Causes of NP in patients with PDAcquiredL-DOPALCIGDuodopaDiabetesThyroid diseaseB12-deficiencyHereditaryPARK2FMR1ATXN3ATP13A2STUB1FIG4SNCAGBAPOLG1C10orf12MPV17SLC25A4612S-rRNAtRNA(Lys)ND4

Paper: PMC7847250
